Paper: PMC6915789
Source: Rummagene, which extracts columns of genes from supplementary tables. Genes are given as human symbols even where the study used another organism, and not in the table's order.

Column: 41467_2019_13360_MOESM9_ESM.xlsx-Figure_2g-Unnamed_0
Genes (30): APC, ARID1A, ARID5B, CAT, CHD6, CREBBP, DYNC1H1, EIF2AK4, EIF4G3, HIPK2, IQGAP1, KAT6A, KMT2C, LEO1, MYSM1, NCOA2, NCOA6, NF1, PIAS1, PIK3C2A, PIK3R1, PIKFYVE, RAD50, RB1, REL, RICTOR, SOS1, TP53BP1, TPR, UBE2D1

Column: 41467_2019_13360_MOESM6_ESM.xls-translation_only-Gene_Symbol
Caption: transcriptome and translatome analyses, we classified mRNAs in three groups (Supplementary Data 1 and **2**)  Supplementary Data 2
Genes (391): AAMP, AARS2, AATF, ABCB8, ABHD14A, ACAD9, ACAT2, ACER3, ACP5, ADAM15, ADCK2, ADCY3, ADCY7, ADRM1, AFMID, AGTRAP, AHCY, AIMP2, AKR7A2, ALG3, ALKBH1, ALKBH6, ANGEL1, ANKRD16, ANKRD22, APEX1, APOL2, ASPNAT, ATP6V0B, AURKAIP1, AXL, B3GALT6, B4GALNT1, BAIAP2, BAX, BCL2L12, BCS1L, BID, BRF1, BUD23, C1orf159, CCDC124, CCDC144A, CCDC9, CCNJL, CD276, CD83, CDC42EP2, CDKN1A, CERS5, CHST10, CHST12, CHTF18, CKMT1A, CLDN12, CLPTM1, CLUH, CNNM4, CNOT3, COPRS, COQ8B, CPOX, CPSF4, CREB3, CRELD2, CRTAP, CTSH, CXCL16, CXXC1, CYB561A3, CYP1A1, DCAF15, DCTD, DDB2, DDIT4, DDRGK1, DDX49, DERL2, DESI1, DHX16, DHX34, DNPEP, DOC2A, DOLK, DOLPP1, DPH2, DPH5, DPYSL5, DRAP1, DUS2, DUSP9, E2F4, EDC3, EFEMP1, EIF1AD, EIF2D, EIF3F, EIF3L, ELOF1, ELP5, ELP6, EMC8, EPHB2, EPS15L1, ERAL1, ERP29, ESS2, ETHE1, FAM81B, FANCG, FARS2, FARSA, FAU, FHL3, FKBP2, FSD1, GAL3ST4, GEMIN7, GET4, GGA1, GLS2, GMPPB, GNL1, GPAA1, GPANK1, GRAMD1A, GRAMD4, GRWD1, GTF2H4, GTF3C5, GTPBP1, HAPLN3, HERPUD1, HGH1, HIP1R, HK1, HMBS, HNRNPCL4, HR, IER5, IMPDH1, INO80B, IPO4, IRF2BP1, JAGN1, KCTD15, KIAA2013, KLC2, LGI2, LIG3, LMAN2L, LMF2, LPCAT3, LPCAT4, LSM7, LSR, LTO1, LY6K, LZTS1, MAP1S, MAPKBP1, MBOAT7, MCAT, MEN1, METTL13, MFAP2, MICA, MKNK1, MPP2, MPV17L2, MRM1, MRM3, MRPL2, MRPL37, MRPL4, MRPL46, MRPL49, MRPL9, MRPS26, MRPS27, MT1E, MTA2, MTX1, NAT9, NCS1, NDOR1, NEURL4, NOA1, NOB1, NOP2, NPHP4, NPLOC4, NR0B1, NR2C2AP, NRF1, NT5C, NXT1, OGFOD3, OLA1, OLIG2, OPRD1, OPRPN, OR5B3, ORAI1, OSGEP, OXA1L, OXSM, P3H3, P3H4, PACSIN3, PAPSS2, PC, PCK2, PDLIM4, PDXK, PEMT, PEX14, PEX16, PGD, PGP, PHRF1, PI4K2A, PIGL, PIM2, PIP5K1A, PLCXD1, PLK3, PLPP5, PLTP, PMVK, POLD2, POLR3H, POMGNT2, PORCN, PPIF, PPP2R3B, PQBP1, PREB, PRKAR1B, PRKCSH, PRMT2IP, PRMT7, PROSER2, PRR3, PSMA1, PSMB6, PSMC4, PTCD1, PTCD3, PTDSS2, PTPMT1, PTTG2, QPCTL, RAB35, RABGGTA, RAD9A, RANBP3, RAVER1, RBM3, RCC2, RECQL4, RER1, RFNG, RHEBL1, RIPPLY2, RMDN3, RNASET2, RNFT2, RPA2, RPL10A, RPL14, RPL15, RPL18, RPL18A, RPL19, RPL21, RPL22L1, RPL7, RPL7A, RPL9, RPP14, RPS14, RPS19, RPS25, RPS26, RPS27A, RPS6, RPS6KA1, RPS7, RPS9, RPUSD3, RPUSD4, S1PR5, SACK1G, SARS2, SCAMP2, SEC13, SEC61A2, SERPINH1, SF1, SF3A2, SGF29, SGTA, SLC16A13, SLC19A3, SLC20A2, SLC25A14, SLC35D4, SLC35F6, SLC36A1, SLC37A4, SLC39A1, SLC46A1, SLC4A2, SLC61A1, SLC67A1, SLC7A6, SMG9, SMPD2, SNRPD3, SPATC1L, SPNS1, SRC, SRSF6, ST7L, STOML2, SUMF2, TAF6, TCP11, TCP11X2, TCTN3, TEAD4, TEX261, TFAP4, THAP4, THAP7, THOP1, THSD1, TIMM13, TIMM22, TKFC, TLCD3A, TM9SF1, TMED3, TMEM138, TMEM161A, TMEM164, TMEM186, TMEM214, TMEM222, TMEM229B, TMEM259, TMEM39B, TMEM62, TMEM9, TOP1MT, TOP3A, TOR1A, TP53I13, TP73, TPCN1, TRAPPC4, TRIR, TRPV2, TSR3, TTC6, TUBB8, TXNDC11, TXNL4B, TYRO3, TYW1, U2AF2, UBIAD1, UNG, USP36, VARS2, VPS51, WDR54, WDR55, WDR62, XRCC1, YARS2, YIF1A, YIF1B, ZBTB9, ZDHHC14, ZDHHC18, ZDHHC8, ZMYND10, ZNF511, ZNF574

Column: 41467_2019_13360_MOESM6_ESM.xls-homodirection_translation-down-Gene_Symbol
Caption: transcriptome and translatome analyses, we classified mRNAs in three groups (Supplementary Data 1 and **2**)  Supplementary Data 2
Genes (187): ABCG2, ABTB2, ACD, ACP6, ADM, AEN, AFAP1L2, ANKH, ASF1B, ATAD3A, ATAD3B, ATG101, AURKB, B3GNT7, B4GALT3, BHLHE40, C11orf24, CACNA2D4, CCDC86, CCNF, CDC20, CDC25A, CDC25C, CDCA3, CDCA5, CDK5RAP1, CDT1, CEACAM1, CENPM, CENPO, CHAC1, CHID1, CHURC1-FNTB, CLN6, CNIH3, CNNM3, COL19A1, COLGALT1, CST1, CX3CL1, CXCR4, DCPS, DCTPP1, DDX39A, DDX56, DHRS13, EDEM1, EPHA4, ETV4, FADS2, FADS3, FANCA, FBL, FGFR1, FOSL1, FTSJ1, GALNT18, GAR1, GDF15, GEMIN4, GPR3, GPT2, GRK6, GUSB, H3C10, H4C12, H4C2, HMGA1, HSPBP1, ICAM1, IL22RA1, IMP4, INCENP, KCNK5, KCNN4, KIF18B, KIF22, KIFC1, KRT18, LEMD2, LIF, LIG1, MANEAL, METTL17, MICB, MICOS10-NBL1, MRGPRX4, MRTO4, MYBL2, MYC, MYDGF, MYO19, NCAPH2, NCLN, NLE1, NOC4L, NOCT, NOL6, NPM3, NRM, PABPC4, PDGFRL, PES1, PFKFB3, PGAM5, PHF19, PHLDA2, PIMREG, PKMYT1, PLAUR, PLIN2, PLPP2, POLA2, POLRMT, PPARG, PRMT5, PRR4, PSRC1, PTPRF, PVR, RAD51, RAD54L, RANGAP1, RBM14, RBM14-RBM4, RCN3, REEP4, RIPK4, RLBP1, RNASEH2A, RNF126, RNF26, RPA3, RRP1, RRP9, RXRG, SCML2, SDC1, SDF2L1, SHROOM3, SIGMAR1, SLC17A9, SLC18A1, SLC25A10, SLC25A17, SLC27A4, SLC29A1, SLC2A1, SLC39A14, SLC43A1, SLC52A2, SLC5A6, SLCO4A1, SLCO5A1, SMAGP, SMYD5, SNAI1, SNRPB, SNRPD1, SNRPF, SOD3, SPRR2A, SUSD5, TACC3, TAP2, TBC1D30, TBL2, TGM2, TIMELESS, TMEM120B, TMEM201, TMT1B, TOE1, TOMM40, TPM2, TRAF1, TRAF4, TRAIP, TRIB3, TRMT1, TTLL12, TXNDC5, UBE2C, UGP2, XYLB, YDJC, ZYX

Column: 41467_2019_13360_MOESM5_ESM.xls-translation_only-Gene_Symbol
Caption: matched exon-array-based transcriptome and translatome analyses, we classified mRNAs in three groups (Supplementary Data **1**)  Supplementary Data 1
Genes (128): ABCA7, ADAMTS15, AFF4, AKAP12, ALMS1, APC, ARFGEF1, ARFGEF2, ARID1A, ASXL2, ATP11B, ATP2B4, ATXN2, BLTP1, CAST, CD109, CD2AP, CEP170, CHD6, CHMP2B, CLTC, CPLANE1, CSNK1A1, CUL7, DHX36, DMXL2, DOP1A, DST, DYNC1H1, DYNC2H1, EIF2AK4, EIF4G3, EMSY, ENAH, ENPP5, FREM2, FRYL, GPATCH11, HECTD1, HIPK1, HIPK2, IQGAP1, KAT6A, KCNN3, KIF1B, KLHL2, LCOR, LCORL, LEO1, LRBA, LTN1, MAML2, MANEA, MBNL1, MEIS2, MIA3, MON2, MT-CYB, MT-ND4L, MT-ND5, MYSM1, N4BP1, NBAS, NF1, NFAT5, NIPBL, NKTR, PAPOLG, PARP14, PARP4, PHAX, PIAS1, PIK3C2A, PIKFYVE, PKN2, PLEKHA1, PODXL, PPFIA1, PTGR2, PYGO1, R3HDM1, RAB11FIP2, RAD50, RALGAPA2, RALGAPB, RB1, RBM27, RBM33, REL, RICTOR, RNF213, RNPC3, ROBO1, RRBP1, RSRP1, SCOC, SECISBP2, SENP6, SETX, SPTLC3, SRGAP1, TANC1, TAX1BP1, TEAD1, TGFBI, THOC2, TMF1, TNRC6A, TP53BP1, TPR, TRAPPC11, TRIM44, TRIO, TRIP11, TTC28, TXNDC16, UBE2D1, UBR1, UBR4, USP9X, UTRN, WDR7, WNK1, ZFHX4, ZMYM4, ZNF318, ZNF462, ZNF800

Column: 41467_2019_13360_MOESM5_ESM.xls-homodirection_translation_up-Gene_Symbol
Caption: matched exon-array-based transcriptome and translatome analyses, we classified mRNAs in three groups (Supplementary Data **1**)  Supplementary Data 1
Genes (49): AGL, ANK2, ANK3, ANKRD50, ARID5B, BPTF, CAT, CCSER2, CLIC4, CREBBP, DCAF10, DCTN4, DNAJB4, DOCK1, ELF1, FMN1, GOLGB1, GOLIM4, KMT2C, LAMB2, MAP4K3, MARCKS, MBNL2, MED13L, MFSD6, MYCBP2, NAV1, NAV2, NCOA2, NCOA6, PIK3R1, PLEKHG1, PTPN13, RAB26, SEMA6A, SKIL, SOS1, SPG11, SPTBN1, STAU2, STYX, TANC2, TCF4, TTC3, VEZF1, VPS13D, ZNF608, ZNF652, ZNF827
